Paper: PMC12702288
Gene lists read by software from the paper's tables and supplementary files (Rummagene). Names were converted to human gene symbols, whatever the organism studied; row order is not kept.

Column: jir-18-17289.nxml-Table_4-Target_Name
Genes (10): IL6, MMP9, CASP3, IL2, NFKB1, MAPK1, EGFR, AKT1, HSP90AA1, TNF
